Paper: PMC4820119
Gene lists read by software from the paper's tables and supplementary files (Rummagene). Names were converted to human gene symbols, whatever the organism studied; row order is not kept.

Column: pone.0152921.s001.docx-0-Gene
Caption: min. ADAM10 was amplified using cDNA and an ADAM10 specific primer set listed in **S1 Table**  Primer sequences for dsRNA and qRT-PCR.dsRNA: ADAM10 dsRNA for knock-down primer. qRT-PCR: mRNA expression check primer.(DOCX)  Click here for additional data file
Genes (7): ADAM10, CXADR, ADAM17, CDH1, CLDN6, TJP1, OCLN
